Gene lists read by software from the paper's tables and supplementary files (Rummagene). Names were converted to human gene symbols, whatever the organism studied; row order is not kept.

Genes (22): AQP3 AQP9 CHI3L1 CLEC4D CTNNA1 DEFA1 DEFA1B DEFA3 DSC2 EGR1 GASK1B GSTM2 ID3 JUN KCNJ15 LIN7A LTF MTMR6 MXD1 PROK2 TNFRSF10C TTN
Column: main.nxml-Table_3-Gene_symbol

Paper: PMC12664561
